Paper: PMC8558193
Source: Rummagene, which extracts columns of genes from supplementary tables. Genes are given as human symbols even where the study used another organism, and not in the table's order.

Column: 18_2021_Article_3958.nxml--Gene
Caption: Briefly, the RNeasy Mini Kit (QIAGEN, Hilden, Germany) was used to isolate total RNA. **1**  qRT-PCR primer sequencesCyclophilin AGAPDHUGCGGLUT4GLUT6FGF21Xpb1PCK1GlulCPT1BIGF2EPCAMCD36GLUT2Acox1PGC1αAFPLCN2Prkaa2
Genes (13): UGCG SLC2A4 GAPDH AFP SLC2A2 LCN2 FGF21 EPCAM CPT1B CD36 PCK1 SLC2A6 IGF2
